Paper: PMC11671012
Source: Rummagene, which extracts columns of genes from supplementary tables. Genes are given as human symbols even where the study used another organism, and not in the table's order.

Column: pcbi.1012407.s004.xlsx-S3_Liver_Proteins-Gene_ID
Genes (1061): A1CF AACS AADAT AASS ABCA6 ABCB4 ABCB7 ABCC3 ABCD1 ABCD2 ABCD3 ABCE1 ABCF1 ABCG2 ABHD3 ABHD6 ACAA1 ACACA ACACB ACAD8 ACAD9 ACADL ACADM ACADS ACAT1 ACBD5 ACLY ACOD1 ACOT1 ACOT2 ACOT4 ACOT7 ACOX1 ACOX2 ACSF2 ACSF3 ACSL1 ACSL5 ACSM1 ACSM3 ACSM5 ACSS2 ACSS3 ACTB ACTG1 ACTN1 ACTN4 ACY1 ACY3 ADH1A ADH4 ADH5 ADHFE1 ADK ADPGK AGFG2 AGK AGXT2 AHCY AHSA1 AHSG AIFM1 AIMP1 AIMP2 ALCAM ALDH2 ALDH5A1 ALDOA ALDOB ALG2 ALG5 ALYREF AMACR AMT ANK1 ANK3 ANXA1 ANXA11 ANXA2 ANXA4 ANXA5 ANXA6 ANXA7 AP1B1 AP1G1 AP1M1 AP1S1 AP2A1 AP2A2 AP2B1 AP2M1 AP3B1 AP3D1 AP3M1 APEH APEX1 API5 APMAP APOA1 APOA2 APOA4 APOB APOC1 APOO AQP1 ARCN1 ARF1 ARF4 ARF5 ARF6 ARL1 ARL6IP5 ARL8B ARMC1 ARPC2 ARPC3 ARPC4 ARPC5 AS3MT ASAH1 ASGR1 ASPDH ASPH ATAD1 ATG3 ATOX1 ATP5ME ATP5MG ATP5PD ATP5PF ATP5PO ATP6V0C BAAT BAG3 BANF1 BCAP31 BDH1 BHMT BLMH BLVRB BPHL BPNT1 BTAF1 BTD BTF3 C1QBP C2CD2 CALM3 CALR CALU CAND1 CAP1 CAPG CAPZB CBR1 CBR4 CBS CBX3 CCAR2 CCN6 CCT6A CD36 CD38 CD47 CDC42 CDC42BPB CDIPT CDS2 CENPV CEPT1 CERS2 CFB CHD4 CHDH CHP1 CISD1 CISD2 CKAP4 CLCC1 CLIC1 CLIC4 CLINT1 CLPB CLPP CLPX CLU CLYBL CMBL CNDP2 CNN3 CNPY2 COASY COMT COPA COPB1 COPB2 COPE COPG1 COPG2 COPS4 COPS7A COPS8 COPZ1 COQ3 COQ6 COQ7 COQ8A COQ9 COTL1 COX15 COX5A COX5B COX6C CPNE3 CPSF6 CPSF7 CPT1A CPT2 CREG1 CRIP2 CRK CRKL CRYL1 CSAD CSDE1 CSE1L CSN2 CSTF3 CTH CTSA CUL1 CUL2 CUL3 CUL4A CUL4B CUTC CYB5A CYB5B CYCS CYP21A2 DAD1 DBNL DCAKD DCN DCPS DCTN1 DCTN2 DCXR DDAH1 DDB1 DDC DDI2 DDOST DDX1 DDX17 DDX21 DDX3X DDX46 DDX5 DDX6 DECR1 DECR2 DEK DERA DERL1 DERL2 DGAT1 DHCR7 DHDH DHFR DHRS1 DHRS4 DHRS7 DHX15 DHX29 DHX9 DKC1 DLD DLG1 DNM1L DNM2 DNPEP DPM1 DPP3 DPP4 DPP7 DPY30 DPYD DPYS DRG1 DSG2 DTX3L DUS3L EBP ECH1 ECI1 ECI2 ECPAS ECSIT EDF1 EEA1 EEF1A1 EEF1B2 EEF1D EEF1G EEF2 EEFSEC EFHD2 EFR3A EGFR EHD1 EHD3 EHD4 EIF2A EIF3A EIF3B EIF3C EIF3D EIF3E EIF3F EIF3G EIF3H EIF3I EIF3L EIF3M ELAVL1 ELOC EMC1 EMC10 EMC2 EMC3 EMC4 EMC7 EMC8 ENPP1 EPB41 EPB42 EPPK1 ERAP1 ERG28 ERP29 ERP44 ERVMER34-1 ESYT1 ESYT2 ETFA ETFB ETHE1 ETNK2 EWSR1 FAAH FABP1 FABP2 FABP4 FABP5 FABP7 FADS1 FADS2 FAF2 FAHD1 FARP2 FAS FDPS FDX1 FERMT3 FGGY FIS1 FITM2 FKBP2 FKBP3 FKBP4 FKBP8 FLII FLNA FLNB FLOT1 FLOT2 FMO1 FMO2 FMO3 FMO4 FMO5 FN1 FTCD FUBP1 FUS FXN FXR1 G3BP1 G3BP2 G6PC1 GAA GALE GALK1 GALM GALT GAMT GANAB GAS2 GBA1 GBP7 GCAT GCDH GCHFR GCKR GCN1 GCSH GET3 GFM1 GGT5 GLDC GLOD4 GLRX3 GLRX5 GLYAT GLYR1 GMPPA GMPPB GNA11 GNA13 GNAI2 GNAQ GNAS GNE GNMT GNPNAT1 GOSR2 GPAM GPD1L GPD2 GPHN GPX1 GPX4 GRB7 GRHPR GRIK5 GSK3B GSTA1 GSTA3 GSTA4 GSTK1 GSTM1 GSTM2 GSTM3 GSTM4 GSTM5 GSTO1 GSTP1 GSTT1 GSTT2 GSTZ1 GSX1 GTF2I GYS2 H1-0 H2AZ1 HABP4 HACD3 HACL1 HACL2 HADHA HADHB HAGH HAO1 HARS1 HAX1 HDGF HDHD2 HDHD3 HDHD5 HEBP1 HELZ2 HGD HGSNAT HIBCH HINT1 HINT2 HM13 HMGA1 HMGB1 HMGB2 HMGB3 HMGCL HMGN5 HMOX1 HMOX2 HNRNPC HNRNPD HNRNPF HNRNPK HNRNPL HNRNPM HNRNPU HOGA1 HPD HPRT1 HRG HSD17B10 HSDL2 HSPA9 HSPB1 HSPB8 HTRA2 HUWE1 HYKK HYOU1 IAH1 IDE IDH3A IDI1 ILF2 ILK IMPA1 INF2 INMT IPO5 IPO7 IPO9 IRGM ISOC1 IST1 ITIH2 ITIH4 ITPA ITPR1 ITPR2 IVD KANK2 KGD4 KHK KHSRP KIF5B KMO KNG1 KPNB1 KRT7 KRT8 KYAT3 KYNU LACTB LAMP1 LAMP2 LASP1 LBR LDAH LDHA LDHB LDHD LETM1 LGMN LHPP LIMA1 LIN7A LMAN1 LMAN2 LMF1 LMF2 LMNA LMNB1 LMNB2 LONP2 LPP LRBA LRP1 LSR LSS LUC7L LUM MACF1 MAGT1 MAIP1 MANF MAP2 MAP4 MAT2B MATR3 MAVS MBL2 MBOAT7 MCAT MCCC1 MCCC2 MCEE MCTS1 MCU MECP2 MECR MEMO1 MFN2 MGLL MGST1 MGST3 MIA2 MICOS13 MIF MIX23 MLEC MMAB MMGT1 MMS19 MOCS1 MOGS MOV10 MPC1 MPC2 MPV17 MRC1 MRI1 MSMO1 MSRA MT-ATP8 MT-CO1 MT-CO2 MT-CYB MTAP MTCH1 MTCH2 MTDH MTFP1 MTOR MTPN MTX1 MTX2 MVP MYADM MYDGF MYG1 MYH1 MYH10 MYH11 MYH14 MYH4 MYH9 MYL1 MYL6 MYO1B MYO1C MYO1D MYO6 NAGS NAMPT NCEH1 NCKAP1 NCLN NDRG2 NEDD4 NFS1 NFU1 NID1 NID2 NIT1 NIT2 NME1 NME2 NMI NMT1 NNMT NOMO1 NONO NOP56 NOP58 NPLOC4 NPM1 NQO2 NSDHL NSF NT5C NUBPL NUCB1 NUDC NUDT21 NUDT7 NUMA1 NUMB NUP85 NUP93 NUP98 NXF1 OAT OLA1 OPA1 OPA3 OPLAH OSTC OSTF1 OTC OTUB1 OXSM OXSR1 P4HB PA2G4 PABPC1 PALS2 PARK7 PARL PARP1 PARP3 PARP9 PARVA PCBP1 PCBP2 PCCA PCCB PDCD6 PDIA3 PDIA4 PDIA5 PDIA6 PDK1 PDK2 PDXK PEA15 PEBP1 PECR PEPD PEX14 PEX16 PEX3 PEX5 PEX6 PGAM1 PGAP1 PGK1 PGM1 PGM3 PGP PGS1 PHB1 PHB2 PHYH PI4KA PIGS PIR PKP2 PLEC PLIN2 PLIN3 PMM2 PNKP PNPO PON1 PON2 PON3 PPCS PPIA PPIB PPID PPIF PPM1A PPM1B PPM1G PPOX PPP1CB PPT1 PRDX1 PRDX2 PRDX3 PRDX4 PRDX5 PRDX6 PREB PRELP PREP PRG4 PRKRA PRODH2 PRPF19 PRPS1 PRRC1 PSIP1 PSMD1 PSMD2 PSMD3 PSMD4 PSMD5 PSMD6 PSMD7 PSMD8 PSME1 PSME2 PTBP1 PTCD3 PTER PTGES2 PTGR2 PTGR3 PTH2 PTMA PTMS PURA PURB PXMP2 PXMP4 PYGL PZP QDPR RAB10 RAB14 RAB18 RAB1A RAB1B RAB21 RAB2A RAB32 RAB5B RAB5C RAB6A RAB7A RAB8A RAB9A RAC1 RACK1 RALY RAN RAP1A RAP1B RBM14 RBM25 RBM3 RBM39 RBM8A RBMX RBP2 RCC1 RDH11 RDH16 REEP6 RER1 RGN RGS11 RHOA RHOG RHOT1 RHOT2 RIDA RMDN3 RPL14 RPN1 RPN2 RRAGC RRAS RRBP1 RSU1 RTCB RTN4 RTRAF SACM1L SAMM50 SAR1A SAR1B SARDH SCFD1 SCLY SCN2A SCO1 SCP2 SCPEP1 SCRIB SCRN2 SCRN3 SDHA SDHB SDSL SEC13 SEC63 SECISBP2 SELENOO SELENOS SELENOT SEPHS2 SET SF3A1 SF3B1 SF3B3 SFPQ SFXN1 SFXN2 SFXN3 SFXN5 SGPL1 SHPK SKIC8 SKP1 SLC10A1 SLC25A10 SLC25A15 SLC25A16 SLC25A6 SLC33A1 SLK SMC1A SMG7 SND1 SNRPD1 SNTB1 SNX1 SNX2 SNX3 SNX5 SNX9 SOAT2 SPAG1 SPAG9 SPCS1 SPCS2 SPCS3 SPG7 SPHK2 SPTA1 SPTBN1 SQOR SRP14 SRP54 SRP68 SRPRA SRPRB SRRM2 SRRT SRSF1 SRSF2 SRSF3 SRSF7 SSBP1 SSRP1 STAB2 STAT1 STAT3 STBD1 STIM1 STIP1 STK24 STOM STRAP STS STT3A STT3B STX4 SULT1A1 SULT1B1 SULT2A1 SUOX SURF1 SURF4 SYK SYNC TACO1 TAOK3 TAP1 TAP2 TAPBP TAPT1 TBCB TBCEL TBL2 TECR TFAM TFR2 TFRC TGM1 TGM2 THEM4 THRSP TIMM13 TIMM23 TIMM44 TIMM50 TKFC TKT TLCD4 TLN1 TLN2 TMCO1 TMED2 TMED4 TMED5 TMED9 TMOD3 TMX1 TMX2 TNPO1 TNS3 TOMM20 TOMM22 TOMM40 TOP1 TOP2B TOR1A TPD52 TPD52L2 TPM2 TPM3 TPM4 TPMT TPP1 TPP2 TPR TPT1 TRA2B TRABD TRAM1 TRAP1 TRIM28 TSFM TSPO TTC36 TTC38 TTPA TUFM TWF1 TXNL1 TXNRD1 TXNRD2 TYRP1 U2AF2 UBA1 UBC UBE2K UBE2N UBE4A UBR4 UBXN1 UBXN4 UCHL3 UFC1 UFL1 UFM1 UFSP2 UGDH UMPS UPB1 UPF1 UQCR10 UQCRB UQCRC1 UQCRC2 UQCRH UQCRQ URAD USO1 USP9X VAC14 VAPA VAPB VAT1 VCL VDAC1 VDAC2 VDAC3 VPS29 VPS35 VPS4B VSX2 VWA8 WDR1 XDH XPO1 XRCC6 XYLB YIF1B YKT6 ZMPSTE24
